Paper: PMC11343604 (part 2 of 2)
Gene lists read by software from the paper's tables and supplementary files (Rummagene). Names were converted to human gene symbols, whatever the organism studied; row order is not kept.

Column: jciinsight-9-180907-s042.xlsx-Hoja5-Unnamed_8
Genes (1296): A2ML1, AASS, ABAT, ABHD12, ABHD17A, ABL2, ABLIM1, ABTB3, ACAA1, ACLY, ACOT8, ACOT9, ACOX3, ACTN1, ACTR1A, ACVR1C, ADAM10, ADAM12, ADAM19, ADAM9, ADAMDEC1, ADAMTS12, ADAMTS6, ADAP2, ADCK2, ADGRE2, ADGRF4, ADGRF5, ADGRL4, ADNP2, ADPGK, ADPRH, ADRB2, ADRM1, AFDN, AHDC1, AHNAK, AIF1L, AIG1, AIM2, AKR1B10, AKR7A2, AKT2, ALCAM, ALDH3B2, ALDH7A1, ALDH9A1, ALDOC, ALG12, ALOX12, ALOX12B, ALPK2, ALS2CL, AMIGO2, AMMECR1L, ANGPT2, ANGPTL4, ANK3, ANKLE2, ANKRD13C, ANKRD22, ANKRD27, ANKRD35, ANKRD37, ANO10, ANO6, ANTXR2, ANXA9, AP1B1, AP1S2, APCDD1, APLF, APMAP, APOC1, APP, APRT, AQP3, ARFGEF2, ARFIP2, ARFRP1, ARG2, ARHGAP32, ARHGEF10L, ARHGEF28, ARL4D, ARLN, ARPC5L, ARSB, ARSF, ARSG, ASCC2, ATF2, ATG16L1, ATG16L2, ATG4D, ATMIN, ATP10B, ATP10D, ATP13A3, ATP13A4, ATP6V1C1, ATP6V1H, ATP9B, AURKAIP1, AVEN, AZGP1, B3GALNT2, B3GALT4, B3GNT8, BAG1, BAG2, BAG3, BAIAP2, BBOX1, BCL2A1, BCL2L11, BCL2L13, BCOR, BDKRB1, BDKRB2, BEND6, BICC1, BICD1, BICDL1, BICDL2, BLVRA, BLVRB, BMP7, BOC, BOK, BORCS8, BRAF, BRPF1, BSPRY, BTBD19, BTN2A1, BTN2A2, BTRC, BUB3, C12orf76, C1QC, C1S, C1orf116, C1orf162, C1orf21, C1orf210, CA12, CA9, CACHD1, CACTIN, CALD1, CALML3, CALU, CAPN1, CAPNS2, CARD14, CARD6, CARD8, CASZ1, CBL, CBLB, CBLC, CBR3, CBX3, CCDC102B, CCDC3, CCDC50, CCDC51, CCDC71L, CCDC88A, CCDC93, CCL8, CCNL1, CCR1, CD163, CD209, CD276, CD2BP2, CD300LF, CD44, CD47, CD82, CD84, CD93, CDADC1, CDC42EP3, CDC42EP4, CDH11, CDH2, CDH5, CDH6, CDK14, CDK17, CDK19, CDYL2, CELF1, CEP135, CEP15, CERS3, CFAP68, CFL2, CFLAR, CGN, CHN1, CHP1, CHST11, CHST15, CHST2, CHSY1, CIMAP1B, CLASP1, CLCA2, CLEC2D, CLIC3, CLIC4, CLMP, CLN8, CLPX, CLTB, CMTM3, CNFN, CNOT9, COBLL1, COL12A1, COL4A1, COL4A2, COL4A5, COL5A2, COL8A1, COMMD1, COMP, COMT, COMTD1, COPE, COPS6, COQ4, CORO1C, CPSF7, CPT1C, CPTP, CRABP2, CRCT1, CREM, CRIM1, CROT, CRYAB, CRYL1, CSNK1A1, CSNK1G1, CSPG4, CSRP1, CSRP2, CST6, CSTA, CTHRC1, CTNNBIP1, CTSB, CTSL, CWH43, CXCL11, CXCL14, CXCR2, CXCR4, CYB5R2, CYP26B1, CYP27B1, CYP4F22, CYP4F3, CYSRT1, DAPL1, DBI, DCAF7, DCAF8, DCBLD1, DCTN3, DCUN1D5, DDX31, DDX60, DDX60L, DEFB1, DENND2C, DENND3, DERL1, DESI1, DGAT2, DHCR24, DHRS1, DIP2C, DMXL2, DNAJB1, DNAJB5, DNAJC10, DNAL1, DOCK11, DOCK4, DOK4, DRAM1, DRC12, DSC2, DSC3, DSG3, DST, DTX3L, DUOX1, DUOX2, DUOXA1, DUSP23, DUSP6, DUSP7, DYM, DZIP1L, EBF4, EBP, EED, EEF1A1, EEF1D, EFCAB14, EFNA3, EFNA4, EFS, EHD3, EHF, EI24, EIF2AK2, EIF3D, EIF3F, EIF3G, EIF3I, EIF3L, EIF4B, EIF4E2, EIF4EBP2, EIF5A2, ELOVL4, ELOVL6, ELP6, EMC3, EML3, EMP2, ENDOD1, ENDOU, ENPEP, ENSA, ENTPD1, ENTPD3, EPB41L4A, EPHA1, EPHA2, EPHB6, EPHX3, EPN3, EPS8L1, EPS8L2, EPSTI1, ERAP1, ERBB3, ERFE, ERG, ESM1, ETF1, ETS1, EVI5L, EVPL, EXOC4, EXOC7, EXPH5, EXTL2, F12, FAABTP, FABP5, FADS3, FAHD1, FAM110C, FAM111A, FAM167A, FAM219A, FAP, FARP1, FAT2, FAU, FBF1, FBXO45, FBXO9, FBXW2, FCGR2A, FCGR3B, FCHSD2, FDFT1, FDXR, FGD6, FGFBP1, FGFR2, FGFR3, FIGN, FKBP14, FKBP15, FKBP7, FKBPL, FLG, FLRT3, FN1, FNDC1, FOSL2, FOXN1, FOXN2, FOXQ1, FPR3, FRMD4B, FRMD8, FST, FUCA2, FYN, FZD10, G0S2, GALNT2, GALNT5, GAREM2, GATA3, GATB, GATM, GBP1, GBP5, GBP6, GDPD3, GFOD2, GGCX, GGT6, GINS3, GIT2, GJA5, GJB2, GJB3, GJB5, GJB6, GLDC, GLIPR1, GLIS2, GLS, GLS2, GLT8D2, GLTP, GM2A, GNA12, GNA15, GOLGA2, GOT2, GPR157, GPR15LG, GPR180, GPSM2, GPX3, GRB10, GREB1, GRHL3, GRN, GRWD1, GSAP, GSTP1, GSTZ1, GTF2F1, GTF2IRD1, HADHA, HDAC5, HDLBP, HEBP2, HECTD4, HEXA, HHEX, HIF1A, HIGD1A, HIPK3, HIVEP2, HK1, HK3, HLF, HMGCR, HMOX2, HOPX, HOXB3, HOXB4, HOXB6, HOXB7, HOXD13, HOXD8, HP, HPS3, HSD17B4, HSD17B8, HSDL2, HSF2, HSPA12A, HSPA4L, HSPB1, HSPB8, HTRA1, ICAM1, IFFO1, IFFO2, IFI44, IFI44L, IFIT1, IFIT2, IFIT3, IFIT5, IFITM10, IGDCC4, IGF2BP2, IGF2R, IGSF6, IKBIP, IKBKE, IL17RC, IL18, IL1RAP, IL20RA, IL22RA1, IL24, IMPDH2, INHBA, INPP4A, INPP5J, IRX2, IRX3, IRX5, ISG15, ITGA1, ITGA5, ITGB1, ITPRIP, IVL, JAG1, JUP, KAT5, KAZN, KBTBD2, KCNJ15, KCNJ8, KCNK6, KCNK7, KCNMB3, KCTD1, KCTD12, KCTD21, KHDRBS3, KIAA1671, KIF1C, KIF26B, KLC3, KLF11, KLF12, KLF4, KLF8, KLHDC8B, KLHL5, KLK10, KLK11, KLK12, KLK13, KLK7, KLK8, KREMEN1, KRT1, KRT10, KRT23, KRT31, KRT32, KRT5, KRT6A, KRT78, KRT80, KRTDAP, KSR1, KYNU, L3MBTL3, LACTB, LAD1, LAMB1, LAMC1, LANCL3, LAP3, LATS2, LAYN, LBH, LCE3D, LETM1, LHFPL2, LILRB2, LIN7A, LMNA, LNX1, LOXL2, LPAR3, LPAR6, LRBA, LRCH3, LRP10, LRP12, LRRC57, LTB4R, LTBP2, LUZP1, LY6D, LY96, LYNX1, LYPD3, MACROD1, MAD1L1, MAFB, MAGI1, MAN1A1, MANSC1, MAP2K2, MAP3K1, MAP3K6, MAP4K5, MAPK1, MAPK12, MAPKAPK3, MARCKSL1, MAST4, MCAM, MCM9, MCTP1, MDH2, MDN1, MECOM, MED11, MED19, MEF2C, MELTF, MERTK, MEST, METTL3, MEX3C, MFAP2, MFSD2A, MGMT, MIPEP, MLLT10, MMAB, MMP1, MMP3, MMRN2, MON2, MPP7, MPRIP, MRAP2, MRC1, MREG, MRGBP, MRPL23, MRPL49, MRPS25, MRPS27, MS4A4A, MS4A6A, MS4A7, MSANTD3, MSR1, MTHFD2, MTMR12, MTMR3, MTMR9, MTRR, MTUS2, MUC15, MVB12A, MVK, MXD3, MYCL, MYO1B, MYO5A, MYO5B, MYO9A, MYZAP, N4BP3, NAGA, NAGK, NATD1, NAV1, NCBP3, NDOR1, NDRG2, NDRG4, NDUFA11, NDUFAF3, NDUFS1, NEBL, NECTIN1, NEDD4, NEDD9, NEK6, NELL2, NEXN, NF2, NGEF, NHERF1, NHP2, NIPA1, NIPAL2, NIPAL4, NLRX1, NMU, NOD2, NOL12, NOL3, NOX4, NPAS1, NR3C1, NRDC, NRF1, NRP1, NRP2, NSDHL, NSFL1C, NSG1, NUDT22, NXN, NXPE3, NYNRIN, OAS2, OCA2, OGFRL1, OLR1, OR51E1, OSGIN2, OTUB2, OVOL2, P2RY1, P4HA1, PAIP2B, PALD1, PANK2, PANX1, PAOX, PAPPA, PAQR7, PARD3, PARP12, PARP14, PARP9, PARVB, PAX8, PCDH1, PCF11, PCNT, PCNX1, PCYT1A, PDE10A, PDE7A, PDHB, PDK1, PDK4, PDP1, PDPN, PDZK1IP1, PERP, PEX11G, PGLS, PGM2, PGM2L1, PHF12, PHGDH, PHLDA3, PHLDB2, PHLDB3, PHTF1, PHYHD1, PI3, PIGH, PIK3AP1, PIK3R3, PINLYP, PIP4K2A, PIP5K1A, PITPNA, PITPNM3, PITX1, PKIA, PKP1, PKP3, PKP4, PLA1A, PLA2G3, PLA2G4A, PLA2G4F, PLA2G7, PLAG1, PLAU, PLAUR, PLCD1, PLD2, PLEK, PLEKHH3, PLEKHN1, PLIN3, PLLP, PLOD1, PLOD2, PLP2, PLXNA2, PMEPA1, PML, PNPO, POF1B, POLR1D, POLR2L, POLR3H, POU2AF3, POU2F3, PPA2, PPARD, PPFIBP1, PPFIBP2, PPL, PPP1R11, PPP1R13B, PPP1R13L, PPP1R14A, PPP1R14B, PPP1R26, PPP1R7, PPP2R1B, PPP2R2C, PPP2R2D, PPP4R3A, PRADC1, PRDX2, PRELID1, PRKD3, PRMT2IP, PRNP, PROM2, PRRG4, PRRX1, PRRX2, PRSS12, PRSS22, PRSS27, PRSS3, PRTG, PSMD5, PSMD6, PTHLH, PTK2, PTK6, PTK7, PTPN12, PTPN13, PTPRG, PTPRZ1, PTX3, PUSL1, PXDN, PYCARD, QNG1, QSOX1, QTMAN, RAB10, RAB11A, RAB23, RAB25, RAB29, RAB38, RAB3D, RAB5B, RAB7A, RAB7B, RAB8B, RABEP2, RABGGTA, RAD51B, RAET1E, RAI14, RALBP1, RALGAPA1, RALGPS2, RAPGEFL1, RASA3, RASAL1, RASGRP1, RASGRP3, RASSF10, RASSF4, RASSF5, RASSF6, RBBP6, RBM15B, RDH12, RECQL, REEP4, REEP6, RER1, RGS1, RGS12, RGS14, RGS2, RGS4, RHCG, RHOD, RHOH, RHOV, RIC1, RIGI, RIN1, RIPK2, RIPK4, RLIG1, RMND5B, RNF10, RNF114, RNF126, RNF185, RNF207, RNF213, RNH1, ROMO1, RPL10A, RPL14, RPL15, RPL18, RPL19, RPL23A, RPL29, RPL3, RPL32, RPL35, RPL36, RPL41, RPLP0, RPLP1, RPLP2, RPS14, RPS15, RPS19, RPS19BP1, RPS21, RPS28, RPS29, RPS5, RPS6KA1, RPS9, RPUSD3, RRAGD, RRAS, RRM2B, RSAD2, RUFY1, S100A12, S100A14, S100A16, S100A7, S100A8, S100A9, S1PR5, SACK1A, SACK1B, SACK1C, SACK1F, SACK1G, SACS, SAMD9L, SAMM50, SAMSN1, SASH1, SBF2, SBSN, SCAMP2, SCAPER, SCEL, SCFD2, SCNN1A, SCNN1B, SCNN1G, SDC1, SDR16C5, SDR42E1, SEC16B, SELL, SEMA3F, SERPINB13, SERPINB2, SERPINB3, SERPINB4, SERPINB5, SERPINB8, SERPINE1, SERPINH1, SERTAD4, SFMBT2, SFN, SGIP1, SGPP1, SGPP2, SGTB, SH2B3, SH2D3A, SH2D5, SH3BP2, SH3GL1, SH3GLB2, SH3RF2, SHANK3, SHMT1, SIM2, SIRT1, SIVA1, SLC11A2, SLC12A7, SLC13A4, SLC15A1, SLC15A2, SLC16A1, SLC16A6, SLC16A7, SLC19A1, SLC20A1, SLC23A2, SLC25A10, SLC25A3, SLC25A32, SLC27A4, SLC2A3, SLC35F6, SLC37A2, SLC39A2, SLC39A6, SLC41A2, SLC44A1, SLC46A2, SLC48A1, SLC4A11, SLC4A3, SLC5A1, SLC5A3, SLC7A7, SLCO2B1, SLCO3A1, SLPI, SLURP1, SMDT1, SMIM5, SMOX, SMPD2, SMS, SNAP29, SNX10, SNX33, SOAT1, SOCS1, SOCS3, SORT1, SOX15, SOX7, SP100, SP110, SPACA9, SPAG17, SPATA18, SPINK5, SPINK7, SPRR1A, SPRR1B, SPRR2B, SPRYD4, SPTLC3, SPTSSB, SRD5A1, SREBF2, SRGN, SRP68, SRPK2, SRRM3, SRSF8, SS18L1, SSH1, SSH2, SSH3, SSU72, ST6GALNAC2, STAP2, STARD5, STAT1, STC2, STK3, STOML1, STOX2, STX2, STX6, STYXL1, SUCLG1, SULF1, SULF2, SULT2B1, SUMF1, SUSD4, SUSD5, SVIL, SWI5, SYCE1L, SYNGR1, SYNPO, TACC2, TACSTD2, TADA2B, TADA3, TAF1A, TAGAP, TALDO1, TAP2, TBC1D10A, TBC1D22A, TC2N, TCF3, TCF7L1, TCFL5, TCHP, TCN1, TDO2, TEAD2, TECR, TET2, TEX264, TFCP2L1, TFEC, TGFB2, TGFBR1, TGIF1, TGM1, TGM3, TGM5, THAP4, THBS1, THBS2, THEMIS2, THSD4, TIAM1, TIFA, TIMM13, TINCR, TJAP1, TJP1, TLE4, TLR2, TLR3, TLR4, TLR5, TLR8, TM6SF1, TM7SF2, TMCC1, TMCO4, TMED3, TMED8, TMEM101, TMEM125, TMEM134, TMEM154, TMEM158, TMEM184A, TMEM218, TMEM245, TMEM254, TMEM256, TMEM263, TMEM40, TMEM44, TMEM45A, TMEM45B, TMEM79, TMEM9B, TMPRSS11D, TMPRSS13, TNFAIP3, TNFAIP6, TNFRSF10B, TNFRSF1B, TNFSF13B, TNFSF4, TNFSF9, TNIK, TOLLIP, TOM1, TOM1L2, TOMM40L, TOP3A, TP53AIP1, TP53INP1, TP63, TPD52L1, TPM3, TPRG1, TPRG1L, TRAF5, TRAK1, TRAM2, TRAPPC2L, TRAPPC5, TRIB1, TRIM13, TRIM14, TRIM16, TRIM27, TRIM29, TRIM7, TRIO, TRIOBP, TRIP13, TRPT1, TSPAN5, TSPO, TTBK2, TTC22, TTC23, TTC39A, TTC7B, TTC9, TTL, TTLL12, TUBA4A, TUBA4B, TUBB2B, TXN2, UBA52, UBE2Z, UBFD1, UBR3, UBR5, UCHL1, UHRF2, ULK2, UNC5B, UPK1A, USP18, USP24, USP34, UXS1, VANGL1, VAV2, VAV3, VCAM1, VCAN, VEZT, VOPP1, VPS13C, VPS13D, VPS28, VPS41, VSIG1, VSIG10L, VSNL1, WFDC5, WIPF1, WNT2, WNT4, WNT5A, WWOX, XAF1, XKRX, XPR1, YBX3, YTHDF1, YWHAH, ZBTB2, ZBTB3, ZBTB4, ZBTB7B, ZBTB7C, ZC3H12D, ZC3H7A, ZCCHC18, ZCCHC3, ZDHHC3, ZDHHC5, ZEB2, ZFAND2B, ZNF16, ZNF185, ZNF22, ZNF236, ZNF274, ZNF275, ZNF281, ZNF462, ZNF469, ZNF519, ZNF532, ZNF57, ZNF618, ZNF697, ZNF746, ZNF750, ZNF823, ZNFX1, ZNRF1, ZSWIM5

Column: jciinsight-9-180907-s042.xlsx-Hoja5-Unnamed_10
Genes (642): A2ML1, ABHD3, ABLIM1, ABR, ABTB3, ACAA1, ACACA, ACTR1A, ACVR1C, ADA, ADA2, ADAR, ADD1, AHNAK, AIM2, ALDH2, ALDH9A1, ALDOA, ALDOC, ALOX5AP, ALS2CL, AMFR, ANKRD35, ANKRD44, ANKRD55, ANO10, ANO9, ANXA9, AOAH, APLNR, APMAP, APOBEC3G, APOC1, AQP3, ARHGAP1, ARHGAP23, ARHGAP32, ARHGAP9, ARHGEF37, ARL4D, ARL5A, ATG16L2, ATMIN, ATP13A3, B4GALT4, BAALC, BBOX1, BCO2, BDKRB1, BDNF, BET1, BGN, BICDL2, BIN2, BIRC3, BRI3, C11orf87, C1QA, C1QB, C1QC, C1RL, C1orf162, C1orf54, C3AR1, C3orf80, CALML5, CAMLG, CARD8, CASTOR1, CAVIN1, CBLC, CCDC127, CCDC50, CCDC69, CCDC71L, CCDC88A, CCDC92, CCDC9B, CCL20, CCL4, CCL5, CCR1, CCR5, CCR7, CD14, CD163, CD27, CD300A, CD300LF, CD38, CD4, CD40, CD48, CD52, CD53, CD63, CD69, CD80, CD82, CD83, CD86, CD8A, CD8B, CD96, CDC42EP3, CDH11, CDK14, CELSR2, CEMIP2, CHST15, CITED4, CLIC3, CLMB, CLN5, CLUH, CMKLR2, CMPK2, CMTM7, CNTNAP3C, COA6, COG4, COL12A1, COL15A1, COL1A1, COL5A1, COL5A2, COL6A3, COMTD1, COPG2, CPTP, CRABP2, CREM, CRIP2, CRMP1, CRYBG1, CSF1R, CSF2RB, CST7, CTHRC1, CTNNB1, CTNNBIP1, CTSS, CWH43, CXCL10, CXCL11, CXCL13, CXCL2, CXCL3, CXCL9, CXCR3, CXCR4, CXXC1, CXXC5, CXorf65, CYP24A1, CYP4F22, CYSRT1, CYTIP, DAPK2, DBNL, DCTN2, DCTN3, DDX60, DEFB4B, DEGS2, DENND4C, DENND5B, DERL1, DERL3, DHRS1, DLX3, DNAJB1, DNAJB11, DNAJB9, DOCK4, DOCK6, DOCK8, DOK2, DRAM1, DSC2, DSP, DTX3L, DUOXA1, DUSP7, DYNC1LI1, EBP, EDC4, EFS, EIF2AK2, ELOA, EMILIN3, EML1, EMP2, ENDOU, ENOX2, ENPP2, EOMES, EPHA1, EPHB6, EPHX3, EPN3, EPS8L1, EPS8L2, EPSTI1, ERG, ERLEC1, ESRP2, ETF1, EVI2A, EVI2B, EVPL, FAAP100, FADS3, FAHD1, FAM193B, FAM78A, FBXO9, FCGR2B, FCMR, FDCSP, FGR, FH, FKBP11, FMNL3, FOXN1, FRMD4B, FRY, FTH1, FZD10, FZD2, GAS7, GATD1, GBP5, GBP6, GCA, GCOM1, GDPD3, GDPD5, GJB2, GJB5, GJB6, GLIPR1, GLS, GLTP, GMFG, GOT2, GPR153, GPR157, GPR15LG, GPR65, GPX3, GPX8, GRB10, GRHL3, GSAP, GSDMD, GTF2IRD1, GTF3C1, GZMA, GZMB, GZMH, GZMK, HACL2, HAS2, HCK, HCLS1, HCST, HDAC5, HERPUD1, HK1, HLA-B, HLA-DMB, HLA-F, HOPX, HOXD3, HSPA13, HSPB8, HTRA3, HTRA4, HVCN1, ICAM1, ICOS, IDH2, IDO1, IFFO2, IFI44L, IFIT1, IFITM2, IFNAR2, IFT46, IGFBP7, IGFL1, IGFLR1, IL10, IL10RA, IL12RB1, IL18RAP, IL20RA, IL21R, IL27RA, IL2RA, IL2RB, IL2RG, IL32, IL4I1, IL7R, IMP3, INKA1, INPP1, INPP4A, IPPK, IRF2, IRF8, ISG15, ISG20, ITGA5, ITGAM, ITGB2, JAML, JMJD7, KCNMB3, KIAA0040, KIAA1671, KIAA1755, KIF1C, KIF26A, KLF8, KLHL5, KLK10, KLK11, KLK12, KLK13, KLK5, KLK7, KRT23, KRT80, LAMB1, LAMB3, LAMC2, LAMP3, LAPTM5, LAX1, LCP2, LGALS1, LGALS7B, LHFPL2, LILRB4, LITAF, LRP10, LRRC8A, LY6D, LY96, LYPD3, LYSMD4, LYZ, MAB21L3, MAB21L4, MAGEH1, MAP3K13, MAP3K4, MAP4, MAPKAPK3, MAST4, MED8, MERTK, MET, METRNL, MICALL1, MINDY1, MKNK2, MMP12, MMP2, MMP9, MPEG1, MPP7, MPRIP, MPZL2, MRC1, MREG, MS4A4A, MS4A6A, MS4A7, MUC1, MUC15, MVB12A, MYCL, MYL5, MYO1F, N4BP3, NCBP2, NCEH1, NCF4, NDRG4, NDST1, NEBL, NF2, NFKBIE, NGEF, NID2, NIPAL4, NMU, NPTX1, NR1H3, NRP1, NSG1, NTS, NUAK2, NXN, OAS2, ODC1, OLFML2B, P2RY2, P3H1, PAK6, PAPSS2, PAQR7, PARP11, PARP12, PARVG, PDE7A, PDGFC, PDZK1IP1, PGAP2, PHGDH, PHLDB3, PHLPP1, PHYHIP, PI3, PIK3C2B, PIK3CD, PIK3R2, PIM1, PIM2, PINK1, PIP4K2A, PLA2G3, PLA2G4F, PLA2G7, PLD2, PLEKHG1, PLOD2, POSTN, PPL, PPME1, PPP1R18, PRDX2, PRKAR2A, PRRG4, PRSS27, PRSS3, PRXL2A, PSMB9, PTK6, PTPN22, PTPN6, PTX3, PXDN, PXMP4, PXN, PYCARD, RAB24, RAB25, RAB29, RAB5B, RACK1, RAET1E, RAI14, RAPGEFL1, RASAL1, RASGRP1, RASSF2, RDH12, RDH16, RESF1, RFTN1, RGS1, RGS14, RHCG, RHOD, RILPL2, RNASE6, RNASEH2C, RNF185, RPL13, RPL18A, RPS5, RRM1, RSAD2, RTL8C, RTP4, RUNX3, S100A16, S100A7, S100A9, S1PR4, SACK1F, SACK1G, SAMD9L, SAMSN1, SASH1, SCFD2, SCNN1G, SCRIB, SDCBP, SDR42E1, SDSL, SEC11C, SEL1L, SELL, SELPLG, SEPTIN8, SERPING1, SERPINH1, SETD3, SFMBT2, SGPP2, SGSM2, SGTB, SH3GL1, SH3RF2, SHISA2, SIX4, SKIC8, SLA, SLAMF7, SLAMF8, SLC12A7, SLC16A6, SLC16A7, SLC17A9, SLC20A1, SLC20A2, SLC27A4, SLC33A1, SLC35A5, SLC38A6, SLC39A10, SLC45A4, SLC7A7, SLCO1B3, SLIT1, SLURP1, SMIM5, SNX10, SNX33, SOAT1, SP110, SPAG17, SPAG4, SPATA18, SPINK5, SPP1, SPRR2A, SPTBN2, SRGN, STAT4, STK17B, SULT2B1, SYNPO, TAF1A, TASL, TENT5B, TENT5C, TERF2IP, TFDP1, TFEC, TGFBI, TGIF1, TGIF2, TGM1, THAP4, THEMIS2, THSD4, TIAM1, TIGIT, TIMP1, TLR1, TLR7, TM7SF2, TMC6, TMEM134, TMEM140, TMEM18, TMEM184A, TMEM245, TMEM254, TMEM39A, TMEM40, TMEM45B, TMEM79, TMPRSS13, TMSB4X, TNFRSF17, TNFRSF1B, TNS3, TOLLIP, TOR3A, TPRG1, TRAFD1, TRIB1, TRIM16, TSPAN11, TUBA1A, TUBA4A, TUBB6, TUBG2, TYROBP, U2SURP, UNC13D, VASH1, VASN, VCAM1, VCAN, VCP, VPS26B, VSIG10L, WDFY2, WIPF1, XCL2, XPR1, ZBP1, ZBTB47, ZBTB7B, ZC2HC1A, ZC3H12D, ZDHHC5, ZHX2, ZIK1, ZNF134, ZNF185, ZNF267, ZNF275, ZNF281, ZNF426, ZNF469, ZNF492, ZNF655, ZNF717, ZNF750, ZNRF1, ZSCAN31, ZSCAN9

Column: jciinsight-9-180907-s043.xlsx-Hoja1-Additional_file_9
Genes (39): APC, ASXL1, ATM, AXIN1, BAP1, BRCA1, BRCA2, CARD11, CASP8, CDKN2A, CREBBP, CTNNB1, EP300, ERBB2, FBXW7, FGFR2, FGFR3, IDH1, KMT2C, KMT2D, MAP3K1, MET, NCOR1, NF1, NOTCH1, NOTCH2, PIK3CA, PRDM1, PTPN11, RNF43, RUNX1, SETD2, SF3B1, SMARCA4, STAG2, STK11, TNFAIP3, TP53, TSC1
